Paper: PMC11081174
Gene lists read by software from the paper's tables and supplementary files (Rummagene). Names were converted to human gene symbols, whatever the organism studied; row order is not kept.

Column: ad-15-3-1006.nxml-Table_1-Node_protein_hits
Genes (45): IL18 AS3MT PYCARD PANX1 CARD16 PCDH11X FCAR VGLL1 SPON2 CASP1 CAPN6 SLA2 P2RX7 IKBKG IL1B ZFP57 EPS15 CARD8 CHUK CASP5 CARD18 APLNR CCDC50 NLRP5 MRE11 DLGAP2 AIM2 MEFV RIPK2 KHDC3L PAGE4 BECN1 TBL1X EIF1AX OOEP SLA TXLNG SLC29A1 PRKX PADI6 SUGT1 NEUROD1 TLE6 GYG2 RCC1

Column: AD-15-3-1006-s.pdf-0-Node_protein_hits
Genes (15): PCDH11X NEUROD1 BECN1 SLC29A1 CCDC50 GYG2 CAPN6 EPS15 APLNR SUGT1 TXLNG SLA AS3MT MRE11 DLGAP2
